Paper: PMC9261255
Source: Rummagene, which extracts columns of genes from supplementary tables. Genes are given as human symbols even where the study used another organism, and not in the table's order.

Column: 13020_2022_637_MOESM1_ESM.docx-0-Gene_name
Caption: technologies are valuable for research of material basis of Chinese medicine, such as chemometrics [**1**]  Additional file 1: Table S1. List of related targets for cytokine storm. Table S2. List of related targets for SARS-CoV-2. Table S3. Results of docking studies. Table S4. Medicinal properties of LHQW active compounds. Table S5. Results of docking studies-Affinity range of the compounds corresponding to each target. Table S6. Compounds database of LHQW. Table S7. Information about 14 articles related to LHQW Network Pharmacology
Genes (27): CXCL8, IL13, CCL2, IFNG, CXCL10, TRAF6, CCL5, TRAM1, CRP, CCL3, TBK1, IL2, IL6, IKBKE, IL12A, IL1B, IL4, IL10, IL6ST, IL18, IL12B, TNF, TGFB1, LY86, IL7, TLR3, TICAM1

Column: 13020_2022_637_MOESM1_ESM.docx-1-Gene_name
Genes (23): CSF2, HGF, STAT1, IL37, VEGFA, STAT3, IFNB1, CSF1, IL1RN, CSF3, TYK2, IFNA1, IFNAR1, IL1A, STAT2, IRF9, TRAF3, IFNA2, JAK1, IL2RA, NLRP3, IL17A, CCL7

Column: 13020_2022_637_MOESM1_ESM.docx-2-Gene_name
Genes (6): HSPA5, TMPRSS2, FURIN, ACE2, DPP4, BSG

Column: 13020_2022_637_MOESM1_ESM.docx-5-Target_1
Genes (5): CCL5, IL6ST, TRAF6, CCL2, CXCL8

Column: 13020_2022_637_MOESM1_ESM.docx-18-Target
Genes (23): CRP, IKBKE, IL10, TNF, CCL3, IL12B, TICAM1, CXCL8, TGFB1, IFNG, LY86, IL13, IL1B, IL2, TRAF6, IL6, TRAM1, IL12A, IL4, TLR3, IL6ST, IL7, TBK1

Column: 13020_2022_637_MOESM1_ESM.docx-18-Target_1
Genes (24): TRAF3, CXCL10, STAT2, HGF, STAT1, IFNA2, IFNA1, CCL5, VEGFA, IL37, IL38, CCL2, NLRP3, JAK1, IL17A, TYK2, IFNAR1, CSF2, IRF9, CSF1, IL1A, CSF3, IFNB1, IL18

Column: 13020_2022_637_MOESM1_ESM.docx-18-Target_2
Genes (13): CXCL1, ACE2, CCL7, TMPRSS2, CXCL5, FURIN, STAT3, IL2RA, DPP4, BSG, HSPA5, IL1RN, CCL4
